Paper: PMC12751829
Gene lists read by software from the paper's tables and supplementary files (Rummagene). Names were converted to human gene symbols, whatever the organism studied; row order is not kept.

Column: 12964_2025_Article_2529.nxml-Table_1-Entry_name
Genes (20): AIF1L AKR1B10 ALG6 ARHGAP39 CCN2 COL9A1 HAPLN1 HES1 ISCA1 ISYNA1 KRT17 KRT6A LGALS7 MAGED2 MYEF2 PCSK1N PFN2 PVR S100A16 SERPINE2
